Paper: PMC2917524
Gene lists read by software from the paper's tables and supplementary files (Rummagene). Names were converted to human gene symbols, whatever the organism studied; row order is not kept.

Column: v1.xml-Table_3-AcidLipase
Genes (6): HMGA2, LIPA, LIPF, LIPK, LIPM, LIPN
